Gene lists read by software from the paper's tables and supplementary files (Rummagene). Names were converted to human gene symbols, whatever the organism studied; row order is not kept.

Genes (6): PRB3, GPANK1, C6orf47, CLIC1, MSH5, BAG6
Column: Vetworld-14-1695.nxml--Groups
Caption: The TBC of intestinal swabs and breast muscles in **Table-6**  Bacterial counts (Log10Mean±SE) in broilers challenged with different water impuritiesTLC CFU.mL-1G1G2G3G4G5G6G7p-value

Paper: PMC8304410
